Paper: PMC12457283 (part 1 of 2)
Source: Rummagene, which extracts columns of genes from supplementary tables. Genes are given as human symbols even where the study used another organism, and not in the table's order.

Column: Table1.xlsx-B_cell_plasma-Unnamed_0
Genes (188): BLK TMEM258 CD74 RPL11 HNRNPC HLA-DMB TYROBP MT-ND3 ID3 KRTCAP2 SELENOK UQCRQ FCMR DDX6 PTPRC GNG5 CREBBP NKTR KAT6A RPL28 FNBP4 HLA-E PPP1R14B DDX5 SPCS3 HNRNPH1 HNRNPA2B1 RPS11 NUCB2 CD79A REL MYDGF MT-CO2 AKAP13 FOXP1 NDUFB4 GZMB CCND2 SRRM2 SRSF5 BTG1 DDX17 MT-ND4 RPL36AL PTMA RPL29 SON HDAC1 CIITA ZFP36L1 FKBP11 TNFRSF13C RALGPS2 MT-ND5 PLEKHF2 CD69 SEC11C BANK1 MS4A1 HLA-DQA1 AFF3 CHCHD2 MT-CO3 ATP5MK DERL3 EIF4A2 CD22 CD24 CD52 N4BP2L2 PNRC1 LY86 PDIA6 MT-ND2 LSM3 TXN ANKRD28 HSP90B1 MT-ND4L RPS20 MYCBP2 MT-CYB DNAJB9 KLF6 TSC22D3 SMIM14 PDK1 MZB1 SPCS2 DAD1 RPL31 RPL27A FUS SUB1 FOSB CXCR4 SPCS1 RPLP2 EP300 GPR18 KAT2A KMT2E KDELR2 ISG15 PHPT1 LIMD2 HNRNPU COX7A2 SDF2L1 SWAP70 LUC7L3 TXNIP MT-ATP6 ATRX PAWR SERP1 FCRLA HSPA5 EEF1A1 SELL JCHAIN GLRX MEF2C HP1BP3 ZFP36L2 MT-CO1 TAF1 MANF LAPTM5 MT-ND1 CD37 SEC61G SSR4 SEC61B ERLEC1 ADAM28 KLF2 HLA-A HERPUD1 OSTC HLA-DRA NPIPB5 PABPC1 PRDX4 HLA-F SELENOS CRELD2 HLA-DQB1 CCNL1 RPSA JMJD1C TAF1D PSME2 OST4 JUND SCIMP SRGN SRM NDUFV2 SSR3 STK4 QRSL1 STK17A RSRP1 PPIB WASHC4 SESN3 TMSB4X RIPOR2 TMSB10 NME1 RPN2 PNISR RNF213 IFI6 DPF2 WDR83OS TNFRSF17 EEF2 RPL35 RPL13 DSTN GSTP1 RPL13A RNF181 LTB NOP53 RPL36

Column: Table1.xlsx-Endothelial-Unnamed_0
Genes (444): ZCRB1 MPDZ ANAPC11 STT3B SFT2D1 MIEN1 HSPA5 S100A10 BLVRB SUMO2 NDUFB10 TMEM255B MTA1 TM2D1 ATP5PO TSPAN4 SLC39A10 PXDN GLTP POLDIP2 COX6A1 PIM3 FOSB S100A13 PCYT1A LYVE1 TTYH3 SAMM50 SMC1A SQLE ERH ATP2C1 ERGIC2 XAB2 HLX CCDC90B NDUFAF4 OGDH ROBO4 VPS37B UBXN1 INKA1 ATP1B3 GOLM2 SKA2 LAPTM4A SERTAD1 MYC TMEM126A PIP5K1C CPNE1 PPM1A TCP1 NOP53 SPAG16 VWF MT-CO3 CISD1 MRPS33 VAT1 TOX4 MMP24OS NCOA7 ICAM2 TMEM88 NCK1 HMGN5 ATG101 PLEKHA5 IMP4 MRPS15 RPS27L PSMB9 ODC1 LASP1 ATP6V0B GPR137 PAIP1 BAG1 YRDC ACAT2 CLIC1 RCC2 TMEM258 MGST2 MCRIP1 CUL4A REX1BD PPP1R11 NOX4 UBAP2 NT5C3A SIVA1 NCK2 HLA-A PIN1 SPNS2 POLR2A BROX TARDBP NSA2 PINK1 PRKRA GTF2F2 BRI3 STIP1 MT-CO2 CMSS1 FKBP9 YARS2 TSNAX ANXA1 MED31 HLA-B LPP ZNF302 TTF1 TEX264 ARHGEF15 SNRPA1 AAMDC DPM2 ACTR10 SYPL1 DNAJC19 IREB2 OAF NUAK1 DCAF13 STAG2 COL6A1 KLF4 SERPINA5 YPEL5 ADGRL2 FABP5 UBE2V1 MBNL2 HNRNPLL PALD1 MT-CYB STARD4 ARL4A UBALD2 RGCC ZFP36 PPP1R15A LGALS1 RNF20 RNPEP NDUFC2 LIMS1 GNB2 SND1 CORO1C CAVIN2 SH2B3 EIF3F DYSF MYADM CCT7 NENF TOP1 JTB TMOD2 NKAP TGFB1 TNXB SNRPD1 PRPF8 NFE2L2 SPINK5 SH2D3C CPQ GPX1 RPL5 ISCA2 TM4SF18 NDUFB8 FBL CHMP3 MTIF2 LARP7 DYNLRB1 MRFAP1 SNRPD2 BRD7 GNLY COPS3 NELFE NRN1 MRPS9 ECHS1 EIF4EBP1 PTPN11 SHARPIN PPP2R3C CCZ1 CNBP THAP11 USF2 PSMB4 RPL36A TRMT112 TMEM256 GIMAP1 TPP1 EIF4A3 TMEM203 SOCS2 KRT10 HDAC1 CDK9 MAF1 UQCC2 ACSL4 DDX42 TMEM214 GFUS HIPK1 DIPK2B NECTIN2 MIDN MTO1 RBM17 HLA-C NPC2 TP53I3 PREP TFG RGP1 UFC1 ASB8 MIMS2 NDUFB7 HP1BP3 ILKAP TGFBR3 EIF4A1 YPEL2 EIF6 TIMCC NDUFA12 KIAA1191 LAMTOR3 ANAPC16 NPNT AKAP12 PDIA3 NOB1 ABCF1 SPTAN1 NAGA KLF6 ATP5PF MED29 OSBPL8 POLR2H CD63 AMOTL2 PEPD ASPH SMIM30 SPRY1 CDC26 NAGK RPS19 SSBP1 NDUFA7 FAM43A GNG5 FARSA CDKN1A RABGAP1L ECI1 VMP1 APLNR ZNF467 NEK3 PTOV1 MRFAP1L1 IFT25 TCEA1 BORCS7 PHLDA1 GBE1 RIOK3 PPIB TMEM160 TFAM TSPAN18 SHC1 IFT57 CHMP1B CNN2 API5 UBE2M IVNS1ABP TMEM18 ZNF609 JADE1 EIF3K RAB5A MT-CO1 CWC15 TMEM59 MYDGF ZBED11 CIAO2B DAD1 ZMPSTE24 CYBA TXNDC17 MANF PCDH12 LHFPL6 PHPT1 AKIRIN1 PLEKHB2 PLXND1 ZEB1 EXOC7 FAM32A PGAM1 KRT17 DCTN2 NUDC ZFP36L1 NONO GRB2 RAB13 HMGB1 LY96 TIMM17B TAPBP HNRNPH3 TRIM25 INTS11 DICER1 KCNE3 ZMAT2 MRPL11 LOXL2 CCAR1 BAX KCNJ2 CORO1B PLIN2 RUVBL1 YY1 CAMTA1 EPAS1 CSNK2B LMF2 PPP1R18 PRPF38A ARHGEF3 MEAF6 SNRPB2 NOC2L SIKE1 MTREX GABARAPL2 DESI1 SLC25A25 SIRT2 UBE2J1 ZNHIT3 SNX9 EIF2B2 NDUFAF2 APH1A HACL2 LAPTM4B EIF5A SNRNP35 SRA1 PEBP1 KRT18 GOSR2 RAB8B PDE8A SKIC8 ITGA6 PTMS POLR2L DHX9 CBFB TIMM50 PDAP1 GDF15 RWDD1 HSD17B10 JOSD1 EMP3 RPS19BP1 CHD4 NDUFA5 RBIS TYMS GADD45A PACS1 WNK1 PWP1 BLOC1S1 MGMT DECR1 KLHL5 NDUFC1 EIF4G1 SUN2 BAD SPTSSA GSTZ1 ORMDL1 RPSA PCMT1 MXRA7 SEPHS2 DMAC2 CHMP2A PAXX CISD3 BTG1 GSTO1 UQCRC2 MRPS18C RXFP1 EMC7 STC2 GTF2B SOCS3 TMEM141 TALDO1 DNM1L MAP2K2 ANP32A BTG3 CCN2 JUN GSPT1 HSPE1 LSM2 PMPCA

Column: Table1.xlsx-Epithelial-Unnamed_0
Genes (411): FTL DDIT3 CTHRC1 DTX3L STXBP6 TFRC MAP3K1 RPS5 COL6A2 RCC2 PTK2 DDX39B ZNF292 NMB CIBAR1 KAT5 FTH1 RBM28 SEC61G WT1 UQCRH MEN1 EIF4G1 REX1BD VEGFA CCNL2 BRK1 SAMHD1 HSPA5 LUC7L3 S100A9 CADM1 MUC16 USP22 CLDN7 DPM3 BLTP1 TRIM56 TNNT1 AKT1 COXFA4L2 AHCTF1 ADPRS ABT1 CEP350 PFN1 ASH1L PCBD1 CDK12 ADD3 ATP5PF SEC16A COL12A1 TLN1 PHACTR4 STK4 DDX27 CUTA BRI3 CKS1B NCBP2AS2 RERE AMFR MED1 TAGLN IFI16 TTC3 SMG1 WDR45 GSTP1 PHIP NCOR2 RAP2A GTF3C1 BBX MT-ND2 PSMA7 PHF3 LAPTM4B PNKP DYNLL2 WDR82 NFIX PERP YAP1 SPCS3 NEK4 ACTR2 SNRPD1 AKAP8L PLEC SLC25A5 PPP2R1A FABP5 RRM1 MT-CO1 TP53I3 TRIM22 PBX2 PAK1 PIGT MT-ND1 TMEM59 PPIB CHCHD2 TNFRSF12A NPW MSH6 EPB41 SPCS1 SPP1 SLC25A29 MACROD2 TRA2A ADAM15 INPPL1 TEAD1 SCARB2 DIP2A TMEM14B CLDN3 GDI1 WDFY1 RBPJ FUS STAT3 NUCKS1 SETD2 MYO1C SNRNP200 COL1A2 HDDC2 PRRC2C KANSL1 AEBP1 IGFBP5 RBIS LPP CD9 USO1 LCN2 DCBLD2 CHD4 KDM6A MACF1 TCOF1 MBNL1 HNRNPH2 YEATS2 SLPI IRF1 ARGLU1 ATP6V1G1 RORA PDXDC1 MTCH1 PHB2 SYAP1 DPYSL3 PPP1R10 CNPY3 SIRT1 PPFIA1 NKTR MT-ND3 NUMA1 PPIC NPM1 DVL3 CENPB IST1 LRRFIP1 SPTBN1 FKBP8 UBXN4 SEC61A1 KNOP1 TMEM238 ATRX TMEM205 PIK3C2A ANAPC11 IL1R1 CNPY2 GCSH EED LARP4B SFRP1 CSE1L MRPL33 MMP11 CRYAB EPCAM AHNAK HPS3 RAP2B EMC7 RESF1 GOLGA4 FOSL2 AFF1 VPS13D SMIM7 RUNX3 RPS3 IGFBP2 RPN1 MT-ATP6 HIPK2 C1D COL6A3 SMC4 SRP9 ANKRD11 EXOC1 MBP TRIM38 RNF168 CST1 MYCBP2 RPL10 ACIN1 MANF PSMD8 CCDC80 PCBP1 MAML2 MT-CO2 GJA1 NRP2 TNRC6A PTMS SSR4 TXNL4A TLE5 ZC3H13 IRAK1 LRRC41 MAP3K2 POLR1H CHD3 LRBA KIF22 LMO4 PABPC4 MIF ZNF704 ZFR MSN WBP2 HDAC8 NDUFB5 FAM234A ARHGAP5 NOTCH2 NBR1 COL1A1 TIMM9 SMARCA4 SCD OXR1 APOL1 ANKRD17 CMBL SNRPE ESD CERS5 CSK SMDT1 UBR5 SEC11A PIP4K2C TBC1D9 AGRN CXCL10 SCX MT-ND4 GBP5 EIF4A1 DST CD63 ZMPSTE24 SSR3 RPS25 TCIRG1 ROCK2 CAMK1D MYH9 KDELR1 ANXA11 PTPN14 FNBP1 SMIM10L1 HNRNPC ATF4 AKAP19 NEO1 APOBEC3C DSP DPF2 LAMA5 FGFR2 SYNE2 MGST3 PGGHG USP9X COX6A1 DNM2 CERS6 COL3A1 IL32 MRPL20 NDUFS2 MRPL21 LDHA PDIA6 SDHD RPS12 GFPT1 TCIM ARFGAP2 DDT DYNC2I1 ADPGK TNPO1 UBA6 PSMB4 RPL17 GPBP1 UBE2E3 MKI67 KRABD5 ERG28 ARHGEF12 WFDC2 ATP8B1 RIF1 RPL35A HECTD1 RPS10 AQP5 ATP5MC3 HNRNPL HINT1 PPP6R3 SIRT2 NDUFB3 IFI27L2 HP1BP3 ISOC2 CCNG2 CTNNA1 PRDX4 COL6A1 RB1CC1 CD2AP SLC30A7 GOLGB1 CYB5B SART1 TUSC2 ITM2C SPON1 DDX17 DICER1 MAX DUT ADM HDAC3 CAMK2D RNF7 ZDHHC7 ATN1 SWAP70 GATAD2B G3BP2 CPSF1 COL18A1 DNAJB11 SLFN5 ZNF217 TAF1 REXO2 SPINT2 ARL6IP1 KMT2C TNFSF10 EIF4G2 RPL15 CMTM6 STAT2 LAPTM4A DDOST TXNIP CHD9 AGR2 RNF213 IFITM2 MRPL57 CKAP5 HDAC7 MT-CO3 SGTA ECT2 TRIM28 DUSP6 GNG5 NACA RNF150 EGFL6 CBX6

Column: Table1.xlsx-Fibroblast-Unnamed_0
Genes (558): ITM2C HSP90B1 PRELID1 PDCD5 SRP14 MYL12B RGS3 NUB1 IBSP SEC11A CLEC2B SUMO2 FABP5 DYNLL1 PRDX2 EZH2 EVA1B RNF7 SERF2 GDI2 YBX1 MRPL40 RGCC LY6E ST3GAL1 ZNF706 CHCHD2 RBP1 COX5A ANXA5 NDUFA6 PSMB3 S100A16 ARFGEF3 CDC42 RHEB MRPL33 ALKBH7 POLR1F MYL12A CWC15 SCPEP1 PSMB9 GINM1 APH1A HTRA1 RAB13 LIMA1 CCT4 TXNDC17 RPL10A LMCD1 SPP1 RCN2 COX7A2 CRELD2 SCG2 PIN1 RPS3A MTCH2 NENF CYB5A FKBP11 ECH1 CALU BTF3 HIGD2A MSRB2 TP53I13 HAX1 SSBP1 NKTR POSTN ZRANB2 DBNL TMEM14B MT-ND3 UQCR10 GATA6 EP300 FKBP1A PTGDS HMGB1 COX5B GTF2H5 RPL26 RPL36AL GAS7 TSPO ACKR4 RALY BANF1 RAB5IF TCEAL3 MICOS10 SRP9 SSR2 CST3 RPS27 VPS29 RPS4X BTG3 CHCHD10 RARRES1 RER1 SLC25A5 FUNDC2 KIF5B WDR83OS PSMD7 NAA20 HSPA9 CUTA ATP6V0E1 ISM1 RPL7A SH3BGRL TWF2 N4BP2L2 C1orf122 MT-CO2 TMEM14C SSR4 KDELR1 ITM2B MED8 RPL21 B2M MRPL41 SPARC STMN1 PTS SOD1 CLIC1 COX4I1 EGFL6 SKP1 ARPC2 PTCH1 GRP STRAP VIM COX8A LDHB CAVIN3 FKBP14 VKORC1 TPM2 GPM6B LGALS1 RARRES2 RAB22A MAT2A PSMD14 MICOS13 CD63 MLLT3 FILIP1L EEF1B2 NME4 DDX1 LMNA DNAJC8 DMAC1 RPL15 HK2 DENR AKAP9 MFAP5 ARL6IP5 NDUFB8 RPL24 DERL3 THOC7 IGFBP7 EID1 MAP1LC3A EFEMP2 IGFBP6 PSMB5 TMED2 DDT RHOC SDC2 NBDY NDUFC1 UBE2E3 ATP5F1E FAM229B PSMA3 WSB1 PLAAT4 RCAN2 MDK CLU DCN PPIC TAX1BP3 GUCY1A1 COPZ2 NNMT RECQL NDUFA2 SRSF5 PMF1 RPS10 ISCU PXK C19orf53 IFITM2 TMSB10 AIG1 ATP5MG LGALS3 HNRNPH1 SRPRA CHN1 PLIN2 FHL2 TXNL1 BAX EIF3F RNASEH2B PRXL2C NDUFAF3 FAM114A1 SOD2 PEBP1 DCUN1D5 CCNL2 CXCL12 ELOB PODNL1 ANXA2 TMED9 C3 C1QTNF3 ARF4 MT-CO3 MXI1 CLTA SERPINF1 HOXB5 AKR7A2 ESD SEC61G VAMP5 UXT RPS9 MT-CO1 RPL10 CARHSP1 C12orf57 COPS9 MORF4L1 S100A10 EIF6 SSR3 PRDM1 COXFA4 SIVA1 IFI6 TMEM167A SNX6 SNRPG SLC25A3 RSAD2 RCN3 PSMD8 ATP5MJ GPX7 PDPN HES4 PLAU VMP1 HLA-C CTSK DYNLT1 S100A13 GPX1 TMED10 NDUFS4 NDUFAB1 CCL11 EIF3E RPS23 OST4 TUBB2A LUM HOXB2 HLA-B PNISR GABARAPL2 WDR59 RNASEH2C PSMB8 SNRPD2 GSTO1 SFRP2 H1-0 NDUFA13 TMEM176B MGST3 HLA-A TUBA1C PHPT1 SFT2D1 CHURC1 UQCRQ COL10A1 COL6A6 TAGLN NDUFB3 SUMO1 S100A11 UBB SH3GLB1 NDUFS6 HEBP2 PFDN2 RAI1 CIB1 SNRPE PRDX1 MYDGF PPIB CALM2 CFI NUDT5 PPP1R14B H2AJ ANKRD11 ISG15 BNIP3 IKBIP PSMB6 DPT RSRP1 REX1BD ELOC CREBBP OPTN HINT1 PRDX5 CD99 OLFML3 NDUFB7 NICOL1 APRT LOXL1 RAB2A MT-CYB SRSF9 SPCS1 UQCRH PFDN5 S100A4 RPS5 RPS26 ISOC2 MT-ATP6 H3-3A ANAPC11 RCN1 WARS1 NEDD8 NPM1 RPS14 CSRP2 COL1A2 BST2 SEC61B GPX8 PRDX4 NDUFA8 PRKAG1 POLR2K CEBPD DSTN MT-ND1 BBX FCGRT TMEM230 MMP11 RTRAF ASH1L OAZ1 IFITM1 NDUFB11 RAMP1 MCTS1 FBLN1 TMEM50A UACA SNX3 PDIA6 CST7 SERPING1 PHB2 BEX3 FIS1 WTAP KCNE4 RPS27A RAB18 CEP15 NDUFA11 GNG11 COX7A2L PLPP3 COL3A1 POLR2L SON RBIS AAMDC EIF4E2 CALR RPS27L VEGFB ANAPC13 CA9 DAD1 RPL3 RPL41 SERP1 SPATS2L ETHE1 ICAM5 ATP6V1F ARL2BP TDO2 ATP5MC1 TOP1 DBI IL1R1 YIPF5 FAP TRAPPC1 CTHRC1 EAPP HOPX NANS TBX3 OSTC SLC25A4 SF3B5 SURF1 PPP1CA TMSB4X ARPC1B TNFSF10 PGAM1 CFL1 RUNX2 ATP5MK ATP5IF1 ATP5PF CFAP36 MYL9 MYL6 TXN CXCL14 TMEM208 YIF1A NUPR1 TCEAL8 TMEM263 PDGFRL FKBP7 NDUFS5 PRDX6 RAB32 LXN FLNA PARK7 CHMP5 GTF3A JPT1 NDUFA5 SMARCB1 PDLIM2 DIO2 STX8 RAB27A SLC12A8 FTH1 PLEKHJ1 COX7A1 TMEM205 GJB2 CDC42EP3 GLT8D2 CLDN3 KDELR2 FTL FUS BRK1 EIF2S2 IFI27 EIF3K LAP3 GSTP1 RAB34 NDUFA12 IFITM3 MPC2 ARPC3 PCOLCE IGFBP2 IL7R CTSZ PSMA7 IL10 SRRM2 MT-ND4 KLF2 CHMP2A FIBP S100A6 TWIST1 IGFL2 PSMA4 MRPL57 RABAC1 ATRAID LAMTOR4 SEPTIN11 UQCRC2 TIMM13 PLPP4 CFH RCAN1 KDELR3 TUBA1A ATP1B3 AZIN1 ATP5F1D NME1 NPC2 GUK1 NDUFB10 SELENOM PVALB NDUFV2 COX6A1 VDAC3 LAMTOR1 THY1 ATP5MC3 JTB SH3BGRL3 RPL23A CPE RPS12 LDHA SNAI2 PSMB1 C3orf38

Column: Table1.xlsx-Monocytes-Unnamed_0
Genes (604): RPS26 SERPINB1 SPCS1 ACTB IFI6 CYBB TUBA1B ATP6V1F MRPL40 ATP5ME CCL2 RPS27A MT2A FOS SEC61B RHOC PRDX1 GPX4 NICOL1 VAMP8 NR1H3 GMFG CCT2 B2M RBX1 S100A10 PSMB3 FABP5 RPS6 COXFA4L3 LDHB CTSS PPP1R15A YWHAH LYZ HNRNPU ELOC MT-ND4L CSTA ITGB2 SRP14 ATP5MK SRGN RSAD2 PSMA3 TMEM14C RPL35A FUOM ZFP36L1 HSPA1A GPX1 TBCA NDUFA3 WFDC2 ALOX5AP CST3 CCT3 SUMO2 EIF5A KAT6A ABCG1 HCST AP1S2 ATP5F1E RPL10A NME1 LAMP2 TRAPPC1 SEC11C LMO2 ACTR3 COX7C TNFRSF14 EFHD2 PPP1R10 VIM ZNF706 HLA-DRB1 SQOR CKS2 DDX17 EPSTI1 RPS13 LUC7L3 MRPL17 TGFBI EIF3E CHCHD2 BTG2 DEK FAU H2AZ2 VEGFA TMBIM4 NDUFB3 PSMA2 ATP5MC3 NABP1 RPS2 CORO1A DYNLT1 FCGR3A MRPL27 SUPT4H1 GBP1 TRA2B DAD1 ATP5MF HMGA1 H3-3A HNRNPA2B1 CHMP5 UTRN RPL21 RANBP1 RAN BRK1 H4C3 CXCL9 FCN1 DCTN3 DDX3X RPL5 KDELR2 MYL6 C1QA ARLN TXN CCT5 UBE2L3 LPAR6 IFITM1 GLUL EEF1B2 EIF4A2 PPP1CA RPL36AL RPS23 OS9 SIRT2 COMMD6 TOP2A OAZ1 RBM25 HLA-DPB1 TMEM176B BTF3 PGK1 CAPG FTH1 COX5B SEC11A EXOC5 LY6E ATP5MG AMD1 ATP5PD PDIA6 RBM39 ORMDL2 RPL13A RPL9 RNF7 FCGR1A CALM1 RAC1 ZFAND5 HDAC1 PRELID1 GSTO1 LAMTOR4 JMJD1C RPS19BP1 TALDO1 CXCL10 RAB13 SERPINH1 TPM3 SAT1 EEF1D NAA38 RAB5IF IFI27 RPL10 FUS S100A6 PSME2 ARPC2 CALR RPS27 PPIA PPA1 AP1G1 PPT1 IFIT1 RPL18 HLA-DMA SLC16A3 FKBP1A VSIG4 RPL37 SERPING1 RETN EP300 ATP6V0E1 UQCRH ARPC1B ANKRD22 COX6A1 LAMTOR5 RPL41 NUCKS1 SRSF5 COXFA4 RPL13 RPL11 UBA52 HDAC2 NDUFS6 RPS12 CCL8 RSRP1 SEC61G RPS7 RPL34 RGS1 OST4 TNFSF10 ATP5PB PSMB1 RPS3 NDUFB5 PLAAT4 NACA RPS15 RPL29 TMEM258 HAMP PARK7 GTF3A RPL15 NDUFB2 NDUFS7 HLA-DRA ATP1B3 PYCARD ATP5PF RPS10 CTSH TMSB4X CREBBP IFITM3 JUNB NDUFV2 C3AR1 MRPL11 RPL18A SIRT1 CXCR4 CD81 RPS17 MTMR3 RPS15A MRPL51 AKR1A1 DNAJB1 WSB1 SCD CALHM6 NOP10 HLA-B UQCRB CD48 VKORC1 NDUFB8 MRPS34 WARS1 RPL36 PTMA MCL1 IL2RG PRR13 POMP MZT2B ATP6V0B CXCL11 FAM53C ARHGAP24 COX7B MYL12A ACAA2 FRMD4B PSMB9 ARHGDIB RPS28 EDF1 CLTA TMSB10 MT-ND5 CLK1 CD52 RHOG RPL37A FBP1 NEU1 CHCHD10 EIF5 HLA-DRB5 GAPDH SNRPD3 TSPAN4 FCER1G PLP2 RNASEH2A ADAMDEC1 GPSM3 DBI IFI27L2 RPS11 MGST3 RPS5 GNG5 NDUFC2 HSPA1B SELENOH CCT7 COMT RPS8 RPL6 HLA-A RPL27 PLK2 CARD16 C1QC AIF1 CYBA ANP32B COX14 ANAPC11 ARPC3 CLIC1 CD53 COX7A2 RPL7A CKLF RHOA TPI1 LGALS1 UBA6 CHD2 PTTG1 PPP1R14B RPLP1 GRN PPIB ZBTB43 NPL PARP1 SLIRP RPL32 PFDN5 JUN AGTRAP MT-ND2 PRDX4 ATP5MC1 PTGS2 AP2S1 TXNDC17 LGALS2 BST2 TMEM59 GOLGA8A LCP1 SSR2 RPS18 ASH1L SEM1 LYSMD2 UBL5 SERPINA1 ATP5F1B CD14 TOMM7 ARPC5 MANF ATP6AP2 ABL2 TAF1 RPL38 PFN1 DDX5 C1QBP FCHO2 ENO1 LGALS3BP RPS19 ACP5 ACTG1 CTSZ RPLP0 TNFSF13B IDH2 HNRNPA1 POLR2I RPL8 ZFP36L2 IL7R NKTR MMP9 GUSB DNAJC15 ANXA2 COX5A MICOS10 MRPL21 SNRPB TSPO SLC25A5 RPL7 ZDHHC12 RPS14 UQCC2 CPVL STMN1 PHB2 AKAP9 LAMTOR1 RPL36A ALDOA HMGN2 COTL1 EMP3 TMBIM6 HLA-DPA1 EIF3K NUFIP2 FN1 RPL12 SLC38A2 TMEM50A EIF3F RPS29 NDUFA11 RPL3 PDIA3 S100A4 ZFC3H1 RPL19 CFL1 ATP5MC2 APOC1 COPS9 REEP5 SGK1 AFF4 NDUFAB1 TIMM10 ISG20 IFI35 IFIT2 RPS25 UQCR11 SF3B5 GSTP1 PSMB6 EIF3I BLOC1S1 ATOX1 DDT DDOST ERP29 APOBEC3A C1QB LY96 RER1 SRRM2 COX8A RPSA RPL30 MZT2A SNU13 APRT NPC2 EIF3G CENPF RPS24 NEDD8 YME1L1 HINT1 PRDX5 PSMA1 M6PR COX4I1 MARCKSL1 BTG1 TYROBP S100A11 H4C5 RPS4X RPL39 FNBP4 COX6C RACK1 FOSB ARL6IP5 LSM5 AMPD3 DYNLL1 MICOS13 CKS1B LTB CD63 OSTF1 PHB1 ADGRE5 RHOB RPS21 RPL26 CCL20 RPL28 PGLS FCGRT SLAMF8 RPL27A YBX1 IER5 BRD2 UFC1 MCTS1 SRSF9 LAMTOR2 JPT1 ISG15 RPS20 SNRPG RBM6 GTF3C6 KCTD7 HLA-C DRAP1 NLRP1 PSME1 CALM3 TWF2 ATP5PO ATRAID PSMA7 RPL35 SSR4 RPS16 ARPC4 PSMB8 TAP1 RPLP2 UXT RPL22 BOD1L1 RPL24 POLG2 SPP1 PKM SRSF7 RPN2 SNRPD2 TYMP PDCD5 CYC1 EGR1 ELOB PSMA4 SF3B1 SNRPF RPS3A RPL23A SH3BGRL3 RPL23 NDUFB10 CCNL1 TKT RAB8A NDUFS5 H2AZ1 OSTC PNISR TIMP1 ITM2B VAMP5 RPS9 LSM3 IFIT3 COPE MYDGF HNRNPH1 HSP90AA1 TUBB IL32 CD163 ATP5F1D IFRD1 CTSC KAT5 LAP3 IL1RN

Column: Table1.xlsx-SMC_myofibroblasts-Unnamed_0
Genes (1141): MDFIC ZSCAN18 RALA ZNF800 RGS5 TMEM248 FUNDC2 MAPK9 MED21 CCPG1 CDK16 LRCH4 SKI HERC2 CRELD1 RECQL SLC25A3 PNPLA8 RNF181 DYRK2 OSTM1 MAN2A1 SMARCA1 TWF1 CHST2 HSPE1 FARP1 BCAP31 SEPTIN6 EAPP HOPX RPL36A VPS16 KRAS PIN1 NDUFS8 SLC35E2B ZNF362 RAI14 TMX1 RAB5C KLF2 CEBPB ACTN1 SYAP1 ATP2A2 CLSTN1 NME4 INTS11 CERS6 OPTN CFDP1 BLVRA IMPDH2 DUSP14 WIPI2 SERPINH1 AP1S1 SLC25A24 DDX39A PDIA3 IFNGR2 COX5B EMC7 LBR FAM3C VPS36 BRCA2 MRPL24 KCNS3 ZNF32 LCP2 DERL2 COX8A SDHB TCTN1 TIGD7 MYG1 PLIN3 CCNC PHB1 RPS15 RHOA POMP NIBAN2 NUTF2 OS9 SNRPC CYSTM1 DRG1 GORASP2 UTP6 KCTD20 FOXO3 MAN1A2 PTEN SUB1 NAP1L1 DERA ZNFX1 DAZAP1 SYNGR1 NELFE GBP4 OSBPL8 RHEB ANXA4 CHCHD10 TPP2 VPS13C PLOD1 COX6B1 CYB5R3 SPRED3 KDSR MAFG SMIM19 MGST3 RNPEP SLBP ZFTRAF1 MAP1LC3B PHLDA1 AFG3L2 PHF20 MESD PLEKHA4 ZNF664 PSMD9 FKBP5 SUGP2 BTN3A2 CIBAR1 MAP9 LPP HNRNPA1 AP1M1 CYTH3 SPIN1 SPON2 GPX4 PPP6R2 ANGPT2 ERH TMCO1 DDT ARPP19 COPE RTCA EDF1 SRGAP1 CD151 CHCHD2 HSP90B1 MBIP TRMT10C LRP3 PPP1R7 PELO KLHDC2 COPS9 ARID5A CTTNBP2NL CELF1 GPR171 GEM WBP11 ZBED1 HSPA9 NAB1 SNAP23 DHX30 CBX4 MGAT1 UBE2S NICOL1 NT5C3B SLCO3A1 DIDO1 UNC50 USP9X MTF2 PSD3 H1-10 HNRNPAB ZC3H13 BCCIP PPFIBP1 PSMB2 CSDE1 MACF1 RAB1B ALCAM FBXL5 RNF220 ERC1 KDM5C ADI1 CD164 ATRAID COPS7A SCCPDH KPNA1 XPOT NCBP2AS2 DNPEP CAPN1 DNAJB4 IPO7 SNRNP35 TECR PLA2G12A TNFAIP1 VGLL4 MT-CO2 EIF2B5 NIFK TMX3 JPT1 AARS1 HSPA1A SNRPF PPFIA1 SOBP TCF25 ECHDC1 SCP2 STOM MRPS33 TRIP4 GSS CLEC11A DAG1 PTAR1 WDR33 IK NDUFA2 ZMYND8 RASAL2 CDC42BPB DALRD3 DCAF5 RARS1 PLEKHH3 POLD2 FLII RFC1 FAM20C GPR108 MRPL35 SNRPD3 BCL7B MTRES1 MRC2 PRPF38A LRRC59 KDELR1 CD63 LSM2 ZBED11 POLR2G HMGN2 CTSF ATXN1 ESCO1 NELFB UBE2N SLC2A3 STRN3 LRRC32 HECTD1 TRPV2 RAB36 ACTR1A EMILIN1 STOX1 NME3 CTSO BOD1L1 RPN1 TESC USP33 DHX38 MAN2C1 GET1 AJM1 MAGT1 NXT1 PMP22 KIFBP DAXX GOLPH3 SSBP3 PTTG1IP DAD1 RPAIN EEF1E1 ARMC1 HTR1F SMOC2 DHRS7 SHARPIN CD2BP2 SNU13 PFN2 MSRB2 NDUFB6 BAG6 SND1 TIMM10B UBE2Q2 ELK1 STARD13 GPAA1 LARS1 PRDX5 LAMTOR5 C1QTNF1 MBD3 RPS21 SMARCA2 TTC1 INPP4B CDIPT PRRC2C SELENOK UBAP2L NRIP1 HLA-DRA ITSN2 CTNNA1 PRSS23 ZEB1 YES1 CHMP2A EI24 PCNA DPYSL2 NMI GALK1 FHL2 ADRM1 EVI2A TSLIG2 SELENOP RAF1 MYO6 SEC13 CDK2AP1 GLI3 LSM10 LTBR ACYP2 EIF4E2 HNRNPDL MDH2 TRAPPC1 FAAP20 PSMB10 FAS ZNHIT1 CCT6A DDOST RNF187 APOBEC3C DNTTIP2 SPCS3 UFC1 TRIM5 NDUFS7 HDAC2 RAD21 ENDOD1 MRPS10 SEM1 DEXI TMA16 PKN1 PGAP6 PRMT1 YIPF2 GDF11 ERGIC2 SLC66A2 TMEM208 HSF1 PSME2 PRELID1 SYPL1 EEA1 ITSN1 NAA38 MAPK1IP1L AASDHPPT POP4 HEBP1 PSMD6 CIRBP CLPTM1L TIMCC CREB3 ATP6V1C1 F2R TGOLN2 EMC10 B3GALT6 GBF1 CPEB4 PRPF18 URI1 ZNF24 NSMCE3 TRPC6 ADD1 CFAP20 SUN1 DYNC1I2 CPE BOD1 HSD17B12 GDI2 YWHAQ HIF1A IMP3 POLR2E SLC35A1 PPA2 MGST2 SLC43A3 MRPS6 GET3 KDM6B FBXW2 GOLGB1 LSM6 USP7 TRANK1 SEPTIN9 DNAJB1 SLC39A13 ERI3 CFLAR GNAI3 TNFRSF12A ADSS2 ATXN10 PKM RPL31 CSNK1E ETFB GNG5 EIF3E AAMP ALG5 ZNF33A GTF2A2 YIPF4 RNF11 ITGAV ARL8A CPNE1 PAM KDM5A TCEAL4 ADPRS SMAD4 LASP1 SMYD2 PPIC MLF2 LAMC1 SLFN5 XBP1 UTP11 SYF2 FEZ2 TXNL4A PNRC2 MRPL1 OST4 JARID2 PPP1R2 CADPS2 CCDC124 ZFAND5 SNRPG PIN4 CSNK2A1 UBE2D3 CENPB TUBB RWDD4 MRPS31 MON2 IFI6 AGPS COX7B UBE2R2 NIT2 TBC1D20 AFF4 MRPL57 ABCE1 RALY BST2 R3HDM2 KIF1B TEAD1 DOCK6 NHP2 RASD2 COQ10B TRAF5 TSPAN6 LDHB GPX1 RTCB NAA10 GGCX PANK3 ERLEC1 CHCHD1 FAIM FRY NCOA4 NUCB2 BCDIN3D MED19 DCAF10 NSMCE2 B3GNT2 TGFBR2 TAF1D ZNF518A SLC25A13 CLIC4 VPS51 DVL3 TMEM223 ELOVL1 MRTFA SRP19 PLAGL1 C6orf62 RAMAC MFGE8 CANX SIL1 WDFY1 SWAP70 ATP5PO RBMX2 DDX42 RNF141 IL10RB FBXO21 SEC24D PSMD14 SCAF11 RBM43 TMEM263 PPP4C GOSR1 EPHX1 CERS5 DGUOK IL6ST COMMD6 GLO1 C11orf68 LYRM4 PPP1R15A NIPSNAP3A EXOSC3 DPP7 TMEM230 CEP350 LAMB2 SERTAD1 HGS NFIL3 EGFR MTX1 RTL8C CDK2AP2 TOPORS SNRK NCOA1 PTPN1 RNPC3 HYAL2 SUPT6H RASL12 RARS2 HAT1 RNF167 CEP170 CCNT2 RERG MBD5 ATP6V1F RPS6KB2 STX17 CHMP1A U2SURP POP5 MSN VPS25 ZNF408 ARPIN TMEM147 TCF19 SMC6 PPP1R12C TFDP1 CCDC47 ATIC PAK1IP1 CLEC2B MLXIP COA4 MINDY2 ITPR1 CABCOCO1 STXBP3 SELENOT KCTD12 DEF8 ATOX1 NRSN2 TSPAN3 CHM FKBP4 SVBP ADISSP RWDD1 UBR4 HNRNPA3 CEP57 PEBP1 MRPS35 PSMA1 NCSTN LMBRD1 APBB2 ZMAT3 PSMB4 HEYL FXYD6 PLOD3 RBFOX2 RAP1A MRPL27 PDIA6 TRAK2 TSPYL1 SRSF6 ALG2 MRPL44 PLTP SCAF1 MTG2 IGF1R CFI TMEM50A RSBN1L REX1BD RSF1 ANP32E TOB2 CAMKK2 CHLSN NDUFAF4 PRKRA MRPS7 WAC KRTCAP2 IST1 UBTF SMS DNAJB12 SPP1 RPL8 IP6K1 SRSF5 NME1 WDR1 EIF5A PEF1 RBM5 CHST12 CD55 DENND6A PET100 UGGT2 HTATSF1 ATP6V1E1 UBA7 DCTN6 RSU1 BIRC3 SDHD FAM114A1 ZFAND3 BECN1 PPP5C APOL6 DDX27 SRP72 TMEM205 YAF2 PDE9A SRM SNX18 SSR2 ARF5 ARF4 MTAP CLINT1 NDUFA8 CAVIN1 RPL39L IVD BUD23 RBM15B LAMC3 FKBP14 IFIT3 RNH1 TANK NDUFB2 CAV2 ARID4B PRPF31 SAR1A CHCHD3 RPL26L1 SMC4 LGALS3 CYCS RCN2 ARF3 ATG13 CCDC167 PGAM1 NRBF2 KLHL23 HMGN3 ACVR1 EXTL2 RPL37 AGRN PLEKHA2 EVA1B PIK3R1 RNPEPL1 LIMA1 ABI1 TRAPPC12 FAM32A DYRK4 MTLN RBMS1 PALMD PARD6G DOCK10 PSMB1 PICALM CD36 HIP1 ACLY ITM2C MRPL11 GAS6 GOSR2 MORF4L2 RHOC BCLAF1 PDS5B POLR2K PSMD13 GANAB OAZ1 SDCCAG8 DEGS1 MTCH1 VARS1 PABPC4 PLEKHG2 BMPR2 GLRX5 AKTIP YIF1A CTDSP2 DYNLT1 SMTN DNAJC10 TCOF1 STOML2 TRNAU1AP AEBP1 FDX1 CCDC50 TINF2 STX4 IREB2 CTBP2 XIAP PDXK MYADM IDH3B PNMA1 CSPG4 NBEAL1 PHLDA3 PYCR2 FAHD1 NOSIP IFTAP TIMM17A CREB1 EPHA3 MIEN1 TCEAL8 NDUFA3 NUFIP2 UBE2V2 KIF5B CCT2 ZCCHC9 TMEM50B EIF3H IER3 APEX1 POLR2J3 NUDT21 GPR4 CCDC12 SNRPD1 FER GNS MAML2 MRPL36 NFKBIA TMEM87A ATP1A1 LBH PCNP LTV1 ATP10D ANKRD10 TMED1 ITGB1BP1 ATF6B TCIRG1 CCM2 PNKP MRPS11 SNRNP70 STX8 TMEM161A HIPK1 SNAPC2 ANKLE2 AK6 MEIS3 RNPS1 FJX1 HAUS1 MALSU1 DENR AK1 TIMM44 KHSRP CDC42SE1 EXOSC4 CALR TCP1 TUBA1B PSMD3 EIF4EBP2 PATZ1 CNN2 PDCD4 DNAJA1 RAB11A MRPL4 NMT1 HEPH METTL9 CAST TXLNA AAMDC TRIOBP GNA11 EMC4 SMIM12 PITPNA PEAR1 RAB1A SEPHS1 CNP TRIP6 TGS1 MTERF4 CUL1 PUM1 UBL3 SMARCC1 YWHAZ PSMD7 ZNF532 ATP6V1H MED4 BUB3 HIGD2A VCPKMT SNAPC3 SH3GLB1 PCOLCE POLR2L DLGAP4 BRD2 CDIN1 NTMT1 FGFR1OP2 POLR2J PXDN MRI1 BTF3L4 MORC3 BAX OXA1L ASAH1 IFT25 TRADD PON2 NECTIN2 KRR1 RBM42 SF3B5 ARHGAP17 SQLE MEST PAWR ERP29 PTPMT1 TMED5 COL4A2 AGPAT5 SERBP1 TLE4 POLR2C BACE2 TSPAN9 TSPO OAF TBC1D5 PTPN12 TUT4 BET1 TMED7 BSDC1 SLC3A2 NUB1 GULP1 EPS8 RTN3 ARL1 SSU72 ADGRE5 NSMCE4A IKBIP TXNDC9 TIMM13 UBE2Q1 GPCPD1 MRPL14 SCAND1 MFN1 C5orf15 MRPS16 CCDC92 HSPA13 TPD52L2 UTP3 RPS19BP1 MEF2A NFYC ELAVL1 CBX1 TPRKB TAPBP EPS15 CHD4 SYNE2 RSBN1 CARS2 SLC9D1 NASP KPNA4 CDC5L ATG101 UQCC2 CSK CHD6 PI4KA RNF168 ZNF22 SLC25A46 CNIH1 TLN1 CREBRF TMED2 IFIT2 RTF1 USE1 UXS1 BAZ1B TRPC4AP GJC1 LACTB DNAJC8 MT-ND6 POGLUT3 SHOC2 RYBP NAA50 PUM2 WDR26 ZFP36L2 HMGCL OCEL1 BMP1 CCDC82 NIN DDA1 FMC1 LRIG1 PRDX6 SPRED1 RPL12 DTX3 TBX2 ROBO1 ERO1A KIF3B CLIC1 CAMK1 ENG SPTAN1 PHF11 IL4R MOB1A GFUS PDCD10 TIMM22 MDM4 FUOM GDE1 OSTF1 MRPL40 GIPC1 VSIR DNAJA2 ISOC2 CEBPZ TMEM258 RICTOR CALM3 SPATS2L REPIN1 CHD3 PPP1CB STMN1 GSTK1 ATP5MF CYP20A1 MT-CO1 TNFAIP3 APOE CKS1B POLR2I SMC3 KPNA6 HES1 PPIE NSD1 WDR43 KAZN SLC38A10 NPLOC4 DDB1 DIMT1 DYNC2I2 SUCLG1 METTL5 WBP4 TMOD3 CNPY3 CDKN1B ARHGAP18 SH3KBP1 DYNC1LI1 YME1L1 MSANTD3 PDZD11 ATP13A3 GYPC CMTM3 TADA3 CTDSP1 PTBP1 CAP1 ALKBH7 HSPA1B BCAS2 PRRC2A PGRMC2 AIDA GSTM3 TSC22D3 ACTL6A CAPN2 SDHC EIF2AK4 COIL TINAGL1 NFE2L2 EFR3A PTPRA NRXN3 TMEM141 NUP42 CCDC66 GAS2L1 PAF1 CSRNP1 COPZ1 NPEPPS STIM2
